Paper: PMC11336309
Source: Rummagene, which extracts columns of genes from supplementary tables. Genes are given as human symbols even where the study used another organism, and not in the table's order.

Column: main.nxml-Table_1-ID
Genes (20): AXIN1, CIC, LATS1, NRAS, TP53, ARID1A, CTNNB1, TCF7L2, RNF43, FGFR2, LRP1B, FAT4, MUC4, CSMD3, SMC1A, MUC16, FAT3, KMT2D, MAP2K1, CDH1

Column: mmc1.xlsx-Table_S5-Table_S5_Comparison_of_the_gene_mutation_frequencies_between_ZJU-GC_and_TCGA-GC
Genes (95): LMTK3, PLOD2, TRPA1, LMAN1, AGO4, IRF2, SMAD4, TMEM63A, CUL1, ALPK2, CTCF, ZNF208, RASA1, SYNE1, CNGA4, IMPG2, RBM28, ARID1A, CSMD3, TTN, RNF111, JMJD1C, CHRD, MYEOV, MEDAG, MVK, IWS1, SERPINB8, LRRK2, TBL1XR1, ADAM21, FBXW7, ADGRA2, KMT2D, IL2RG, CPD, TRHDE, ERBB3, SMAD2, ZBTB20, ABCA10, CDH1, TENT5D, IGF2BP3, RHOA, SLIT2, RNF43, SPTA1, PTEN, PLB1, KCNJ5, BCORL1, PTPRC, PIK3CA, NAA25, SMC1A, LRP1B, SOHLH2, PTPN23, EP300, LARP4B, B2M, HLA-B, CIC, FAT4, PIEZO1, MUC4, KMT2C, FAT3, NF1, APC, ERBB2, FRMD4A, EYA4, VPS13A, PREX2, ARHGAP30, KIF13A, CTNNB1, HDAC4, BNC2, FSIP2, KRAS, MUC6, MACF1, TP53, CDH2, BCOR, OPCML, FSTL5, PAX6, MUC16, CTNNA2, ANKRD36C, NBPF10

Column: mmc1.xlsx-Table_S6-Table_S6_Gene_mutation_frequencies_across_histopathological_subtypes_in_the_ZJU-GC_cohort
Genes (7): TTN, ANKRD36C, MUC16, HRNR, NBPF10, TP53, MUC12

Column: mmc1.xlsx-Table_S6-Unnamed_6
Genes (8): MUC5B, ANKRD36C, MUC12, TP53, CDH1, TTN, NBPF10, MUC16

Column: mmc1.xlsx-Table_S6-Unnamed_12
Genes (8): MUC5B, TP53, MUC4, MUC16, TTN, MUC12, NBPF10, ANKRD36C

Column: mmc1.xlsx-Table_S12-Table_S12_Landscape_of_the_predicted_neoantigens_and_somatic_mutations_in_ZJU-GC
Genes (20): LRTM3, FAT3, MUC12, MUC16, OBSCN, LRP1B, TTN, MUC4, HRNR, PCLO, CDH1, MUC5B, NBPF10, DCHS1, ARID1A, ANKRD36C, RYR1, TP53, SYNE1, CSMD3

Column: mmc1.xlsx-Table_S15-Table_S15_Significant_mutant_genes_among_the_subtypes_of_the_molecular_typing_system_based_on_integrated_genomic_characteristics
Genes (21): LATS1, LRP1B, CIC, KMT2D, MUC16, MUC4, ARID1A, FGFR2, CTNNB1, FAT3, TP53, SMC1A, RNF43, AXIN1, TCF7L2, CDH1, CSMD3, FAT4, NRAS, MAP2K1, ID1
